Paper: PMC11465563 (part 3 of 6)
Gene lists read by software from the paper's tables and supplementary files (Rummagene). Names were converted to human gene symbols, whatever the organism studied; row order is not kept.

Column: 13059_2024_3407_MOESM1_ESM.xlsx-Table_S2c-Unnamed_8
Genes (970): A2ML1, AARS1, ABAT, ABCA1, ABCC8, ABCC9, ABCD2, ABCD3, ABHD4, ABLIM1, ABR, ACAA1, ACAA2, ACADM, ACADVL, ACAT1, ACKR3, ACO2, ACOT13, ACOT2, ACOX2, ACSBG1, ACSL3, ACSL6, ACSS1, ACYP2, ADAMTS7, ADAMTS9, ADCY2, ADCY8, ADCYAP1R1, ADD1, ADD3, ADGRA3, ADGRG1, ADGRV1, ADH5, ADHFE1, ADI1, AGFG2, AGL, AGT, AHCYL1, AHCYL2, AIFM3, AIG1, AK4, AKTIP, ALAD, ALDH1A1, ALDH1L1, ALDH2, ALDH4A1, ALDH5A1, ALDH6A1, ALDH7A1, ALDOC, AMER2, AMZ2, ANAPC11, ANGPTL4, ANK2, ANKIB1, ANKRD35, ANKRD9, ANKS1A, ANOS1, ANTXR1, APBA2, APC2, APLN, APLNR, APLP2, APOC1, APOE, APP, AQP1, AQP4, ARAP1, ARF4, ARHGEF10L, ARHGEF17, ARHGEF26, ARHGEF4, ARHGEF6, ARIH2, ARL1, ARL6IP5, ARL8B, ARLN, ARNT2, ARPP19, ARSF, ASAH1, ASAP3, ASCL1, ASPH, ATP13A4, ATP1A1, ATP1A2, ATP1B2, ATP2B4, ATP5F1A, ATP5F1B, ATP5MC3, ATP5MJ, ATP5PB, ATP5PF, ATP6AP2, ATP6V0E1, ATP6V1F, ATPAF1, ATRAID, AUTS2, AZIN1, B2M, B3GAT2, B4GALNT4, B4GAT1, BAALC, BBOX1, BBS2, BCAP29, BCKDHB, BCR, BDH2, BHLHE40, BID, BLOC1S1, BMP2K, BNIP3L, BRI3, BRINP2, BTBD1, BTBD17, C12orf76, C14orf132, C16orf89, C18orf32, C19orf25, C1QTNF1, C1R, C1S, C1orf21, C2orf72, C3, C6orf62, C8orf33, CA12, CA2, CADM2, CALD1, CALM2, CALN1, CALU, CAMK1, CAMK2G, CAMK2N1, CAMTA1, CANX, CAPN2, CAPZA2, CARMIL1, CASP3, CASTOR1, CBR1, CCDC163, CCDC80, CCDC9B, CCL2, CCZ1, CD164, CD38, CD44, CD59, CD81, CD9, CDC42EP4, CDC50A, CDCA7L, CDK2AP1, CDK5RAP3, CDO1, CDS2, CEBPB, CEBPD, CENATAC, CERS1, CFL2, CHCHD10, CHCHD2, CHI3L1, CHI3L2, CHIC2, CHL1, CHN1, CHPT1, CHST1, CIAO2B, CIMAP3, CIPC, CIRBP, CLIC4, CLIP1, CLNS1A, CLTC, CLU, CMPK1, CMTM4, CNDP2, CNN3, CNTN1, COL14A1, COMT, COPA, COPE, COPZ2, CORO2B, COX14, COX20, COX5B, COX6A1, COX6C, COX7A2, COX7B, COX8A, COXFA4, CPE, CPNE6, CPSF4, CRABP1, CRB2, CRISPLD1, CRY2, CRYAB, CRYL1, CSF1, CSPG5, CSRP2, CSTB, CTNNA2, CTNNB1, CTNND2, CTSB, CTSH, CTSK, CTSL, CYCS, CYP21A2, CYP27A1, CYP2J2, CYP46A1, CYP4F3, CYP51A1, CYSTM1, DAAM2, DAB2IP, DAD1, DAO, DAPK1, DARS1, DAZAP2, DBNDD1, DCLK1, DCLK2, DCTN6, DCUN1D4, DDAH1, DDIT4, DDIT4L, DDR1, DDX3X, DECR1, DEPTOR, DGLUCY, DHCR7, DIPK1C, DKK3, DLD, DLL3, DNAJB9, DNAJC15, DNAJC19, DNER, DOCK7, DPP8, DPY19L3, DPYSL2, DPYSL3, DST, DSTN, DTNA, ECM2, ECRG4, EDNRA, EDNRB, EEPD1, EFCAB14, EFEMP1, EFHD1, EGLN3, EID1, EIF1, EIF5, ELOVL2, ELOVL5, EMC2, EMILIN1, EMP1, ENHO, ENO1, ENTREP1, EPAS1, ERBIN, ETFA, ETFRF1, ETNPPL, EWSR1, EZR, F3, FADS2, FAM107A, FAM131C, FAM162A, FAM167A, FAM171A1, FAM229B, FAM43B, FARP1, FASTK, FAT1, FBXL5, FBXW11, FERMT2, FEZ1, FGF1, FGF2, FGFR3, FHL1, FMC1, FMN2, FMNL2, FN1, FRMD6, FRMPD3, FTH1, FTL, FUBP3, FXYD1, GABARAPL2, GABRA2, GADD45B, GADD45GIP1, GALNT11, GALNT15, GARRE1, GAS2L1, GASK1A, GASK1B, GATM, GBP3, GCLC, GCSH, GFAP, GFPT2, GJA1, GJB2, GJB6, GLUD1, GLUL, GNA12, GNAO1, GNG5, GOLGA7B, GOLGA8O, GOLIM4, GOLM2, GPC1, GPD1, GPI, GPM6A, GPM6B, GPR137B, GPR37L1, GPRC5B, GPSM2, GPT2, GPX4, GRAMD2B, GRIK3, GRIK5, GRIN2C, GRINA, GSN, GSTM3, GUK1, HADHB, HDDC2, HEPACAM, HEPH, HEPN1, HES6, HEXIM1, HEY1, HEY2, HHATL, HIBADH, HIF1A, HIGD1A, HIGD2A, HK1, HKDC1, HMG20B, HMGCS1, HMGN3, HMOX1, HNMT, HOGA1, HP1BP3, HPN, HSD17B12, HSD17B4, HSDL2, HSPA9, HSPB6, HSPB8, HSPE1, ICAM1, ID1, ID2, ID3, ID4, IDH2, IFITM3, IFRD1, IGDCC4, IGFBP5, IGFBP7, IGFN1, IGSF1, IGSF3, IL17D, IMPA1, INPP1, INSIG1, INTS10, IQCK, IRAG1, ISCU, ITGA6, ITGA7, ITM2B, ITM2C, ITPKB, JAK1, JAM2, JPH2, JUNB, JUND, KAT2B, KCNIP3, KCNJ10, KCNN2, KCNN3, KIAA0040, KIAA0930, KIAA1755, KIF1A, KNDC1, KRT10, LAMP1, LAMP2, LAMTOR5, LANCL1, LAPTM4A, LCAT, LDHB, LDLR, LDLRAD4, LGI4, LHFPL6, LIFR, LIMCH1, LIMK2, LIX1, LMO2, LMO3, LONP1, LPIN1, LRIG1, LRP1, LRP10, LRRC55, LRRC66, LRRC8A, LTF, LUZP2, MAOB, MAP1LC3B, MAP3K5, MAP4, MAPK1, MAPK4, MAPRE2, MARCKS, MASP1, MAT2A, MCC, MED29, MEGF10, METRN, MFAP4, MGP, MGST1, MGST3, MICOS13, MID1IP1, MLC1, MMD2, MORF4L1, MORN2, MPC1, MPC2, MPDZ, MRO, MRPL34, MRPL57, MRPS28, MRPS33, MSI2, MSMO1, MT1E, MT1F, MT1G, MT1H, MT1M, MT1X, MT2A, MTCH1, MTUS1, MXD4, MYBPC1, MYLK, NACC2, NADK2, NAMPT, NAV1, NAV2, NAXD, NCAN, NCOA1, NDFIP1, NDN, NDP, NDRG2, NDRG4, NDUFA12, NDUFA2, NDUFA5, NDUFA7, NDUFAF3, NDUFB2, NDUFB3, NDUFB4, NDUFB5, NDUFB7, NDUFC1, NDUFC2, NDUFS1, NDUFS3, NDUFS7, NEBL, NEK9, NFASC, NFIA, NFKBIA, NFS1, NGRN, NHERF1, NINJ1, NIPSNAP2, NKAIN4, NLRP1, NMB, NPC2, NPDC1, NPNT, NRCAM, NRXN1, NSMF, NTM, NTRK2, NTSR2, NUDCD2, NUDT4, NUPR1, OAT, OAZ1, OCIAD1, OGFRL1, OSBPL11, OST4, PAMR1, PAN2, PAQR6, PAQR8, PARK7, PARP3, PATJ, PBXIP1, PC, PCBP2, PCCB, PDE4DIP, PDE6D, PDGFD, PDGFRA, PDLIM3, PDLIM5, PDZK1IP1, PEA15, PEBP1, PFKFB2, PFKFB3, PFKM, PGBD5, PGF, PGM1, PHACTR3, PHGDH, PHKA1, PHYHIPL, PIK3IP1, PINK1, PITPNC1, PLCD3, PLEC, PLEKHB1, PLEKHF1, PLIN1, PLPP1, PLPP3, PLSCR4, PLXNA4, PLXNB1, PLXND1, PMP2, PMPCB, PNPO, POLR2J, PON2, PPA2, PPFIA1, PPIF, PPP1CB, PPP1R1A, PPP1R1B, PPP1R1C, PPP2CB, PRCP, PRDX1, PRDX5, PREX1, PRKAG2, PRKD1, PRMT3, PRNP, PRPS1, PRUNE2, PSAP, PSAT1, PSD2, PSENEN, PSTPIP1, PTGDS, PTGFRN, PTTG1IP, PYCR2, PYGB, PYGM, PYURF, QKI, QTRT1, RAB1A, RAB29, RAB2A, RAB30, RAB31, RAB5B, RAB6B, RAB7A, RALGDS, RAMP1, RASL10A, RASL12, RASSF4, RCBTB2, RCN2, REEP5, RETSAT, RFX4, RGCC, RGMA, RGN, RHBDL3, RHEB, RHOA, RHOB, RHOBTB3, RHOC, RHOQ, RIDA, RMDN3, RND2, RNF11, RNF187, RPE65, RRAD, RRAGA, RRBP1, RTL8C, RTN3, S100A16, S100A6, S100B, S1PR1, SAPCD2, SAR1B, SARAF, SASH1, SAT1, SAT2, SBDS, SC5D, SCARB2, SCD, SCD5, SCP2, SCRG1, SDC2, SDC3, SDC4, SDCBP, SDCCAG8, SDF4, SDHB, SDHC, SDHD, SEC11C, SEC14L2, SEC22B, SEC22C, SEC61B, SEC62, SELENBP1, SELENOF, SELENOK, SELENOP, SELENOW, SEM1, SEMA4A, SEMA4B, SEMA6A, SEPTIN2, SEPTIN8, SERINC1, SERPINA3, SERPINE2, SERPINF1, SESN2, SESN3, SFRP5, SFXN5, SGCB, SH3BGR, SH3BGRL, SH3BP2, SH3GLB1, SHE, SHISA4, SIDT1, SIPA1L1, SIRPA, SKAP2, SKP1, SLC11A2, SLC12A4, SLC14A1, SLC16A4, SLC18B1, SLC1A2, SLC1A3, SLC1A4, SLC20A2, SLC22A6, SLC24A4, SLC25A18, SLC25A3, SLC25A33, SLC25A48, SLC27A1, SLC2A5, SLC38A1, SLC38A3, SLC39A12, SLC39A8, SLC3A2, SLC40A1, SLC41A1, SLC44A2, SLC48A1, SLC6A1, SLC6A11, SLC6A9, SLC7A10, SLC7A11, SLC7A8, SLCO1C1, SMIM29, SMIM30, SMIM7, SMOX, SNN, SNORC, SNRNP70, SNRPN, SNTA1, SNX3, SOD2, SORL1, SOX9, SPARCL1, SPATA18, SPATA20, SPCS1, SPCS2, SPEG, SPIRE1, SPOCK1, SPON1, SPPL2A, SPPL2B, SPTBN1, SPX, SQSTM1, SREBF1, SRI, SRP14, SRP9, SRPX, SRSF5, SSTR2, STK38L, STMP1, STOM, STON2, STUM, SUCLG2, SULT1C4, SYBU, SYNPO2, SYPL1, SYT11, TADA3, TAF13, TAF7, TARDBP, TAX1BP3, TCEA1, TCEAL7, TDO2, TF, TFRC, THRA, TIMP3, TJP1, TJP2, TK2, TLE1, TLR4, TMBIM6, TMC6, TMED10, TMED4, TMED5, TMEM123, TMEM132A, TMEM144, TMEM147, TMEM14A, TMEM14C, TMEM165, TMEM205, TMEM248, TMEM42, TMEM47, TMEM59, TMEM9B, TMPRSS3, TMT1A, TMX2, TNC, TNFRSF1A, TNK2, TNR, TOR1AIP1, TP53INP2, TPD52L1, TPST1, TRIL, TRIM2, TRIM4, TRIM47, TRIM9, TRIP6, TSC22D1, TSC22D4, TSPAN3, TSPAN7, TST, TTLL6, TTYH1, TTYH2, TTYH3, TUBG2, TWF1, UBC, UBE2H, UBL5, UBXN4, ULK3, UPK3BL1, UQCR10, UQCRC2, UQCRFS1, UQCRQ, USF2, USO1, USP46, VAMP3, VASN, VEGFA, VILL, WARS1, WASF3, WBP2, WDR1, WDR45B, WDR83OS, WDR88, WDR91, WFS1, WLS, WSB2, WWC1, XPOT, YAP1, YPEL5, YWHAE, ZBTB47, ZFAND5, ZFAND6, ZFP36L1, ZFYVE21, ZHX1, ZNF302, ZNF385A, ZNF680, ZSCAN18, ZZEF1

Column: 13059_2024_3407_MOESM1_ESM.xlsx-Table_S2c-Unnamed_9
Genes (911): A2M, ABAT, ABCA1, ABHD12, ACO2, ACSBG1, ACSL3, ACSS3, ACTB, ACTG1, ACTN2, ADAM19, ADAM22, ADAMTS1, ADCY1, ADCYAP1R1, ADD1, ADGRB2, ADGRG1, ADGRV1, ADM, ADORA1, AEBP1, AGRN, AGT, AGTR1, AHNAK, AHR, AK6, AKT2, ALDH1L1, ALDH3A2, ALK, AMER2, AMH, ANGPT1, ANGPTL1, ANK2, ANTKMT, ANXA1, ANXA2, APC, APLP2, APOC2, APOE, APOL1, APOL2, APOL3, APOL4, APOL6, APP, APRT, AQP4, ARAP2, ARF3, ARGLU1, ARHGAP26, ARHGEF26, ARHGEF6, ARL4C, ASAH1, ASAP2, ASPHD2, ASPNAT, ASTN1, ATP13A4, ATP1A2, ATP1B2, ATP2B2, ATP5F1A, ATP5F1B, ATP5MC3, ATP5ME, ATP5MF, ATP5PD, ATP5PF, ATP5PO, ATP6AP1, ATP6AP2, ATP6V0A1, ATP6V0B, ATP6V0C, ATP6V0E1, ATPAF1, B2M, B3GAT3, B3GLCT, B4GALNT4, BAALC, BAIAP2, BAIAP3, BBOX1, BBS2, BCAN, BCAP29, BCHE, BDH2, BEX3, BHLHE40, BHLHE41, BLVRB, BMPR1B, BOC, BRI3, BRINP2, BSCL2, BST2, C1QTNF1, C1R, C1S, C1orf122, C2orf80, CA12, CA2, CACHD1, CACNG8, CADM2, CADM4, CALD1, CALM2, CAMK2B, CAMK2D, CAMK2N1, CANX, CAPN2, CAPN6, CAPRIN2, CARD16, CASP1, CCDC57, CCDC80, CCNL2, CCSAP, CD151, CD63, CD74, CD81, CD9, CD99, CDH6, CDK5RAP3, CDKN2B, CEBPD, CELSR2, CEND1, CES3, CFB, CHCHD10, CHCHD2, CHDH, CHI3L1, CHKA, CHMP1A, CHMP5, CHN1, CHODL, CHPF, CHRDL1, CHRNA1, CHST2, CHST7, CIITA, CISH, CITED1, CKB, CLCN7, CLIC2, CLIP2, CLSTN1, CLU, CMPK2, CNBP, COL16A1, COL1A2, COL23A1, COL27A1, COL6A1, COL7A1, COLGALT2, COMMD6, COPRS, COPZ2, COQ4, CORO2B, COTL1, COX20, COX4I1, COX5B, COX6C, COX7B, COX7C, COXFA4, CPEB4, CPNE2, CPNE4, CPNE5, CPQ, CREB3L1, CRIM1, CRIP2, CRYAB, CRYBB2, CSF1, CSNK1A1, CSPG5, CST3, CSTF3, CTNNA1, CTNND2, CTSB, CTSD, CTSO, CX3CL1, CXXC5, CYCS, CYP26B1, CYP4V2, CYRIA, CYSTM1, D2HGDH, DAG1, DAPL1, DAZAP2, DBI, DDAH1, DDR1, DDX17, DDX3X, DDX5, DDX60L, DGCR2, DGCR6, DGKZ, DHRS13, DHX58, DKK3, DMD, DNAJB2, DNASE2, DOC2A, DPP4, DPY19L1, DRAP1, DRC4, DRC9, DST, DTX1, DTX3L, DYNC1LI2, DYNC2LI1, DYNLT2B, EDNRB, EEIG1, EFCC1, EGFLAM, EGFR, EGR1, EIF1, EIF2AK2, ELOB, ELOVL2, EMC10, EML3, ENG, ENO2, ENOSF1, EPAS1, EPCIP, EPHA4, EPN2, EPSTI1, ERLEC1, ETV4, EVA1C, EXTL3, F2RL2, F3, FAM107A, FAM168A, FAM181B, FAM3C, FAT3, FBLN2, FBXO32, FCGRT, FGF1, FGF9, FGFR1, FGFR2, FGL2, FKBP10, FMN2, FNDC4, FOS, FTH1, FTL, FUNDC2, GAA, GABARAP, GABARAPL2, GABBR1, GABBR2, GAD1, GADD45A, GALNS, GANAB, GAPDH, GAS2L1, GASK1B, GBA2, GBP4, GBX2, GDI1, GDPD2, GFAP, GLDC, GLG1, GLUD1, GLUL, GNAI2, GNAS, GNB2, GNPTG, GOLM1, GOLM2, GPC1, GPM6A, GPM6B, GPNMB, GPR153, GPR162, GPR37L1, GPRC5B, GRIA1, GRIA3, GRIK1, GRINA, GSAP, GSDMD, GSG1L, GSN, GUK1, H3-3B, HADHB, HAPLN1, HCFC1R1, HELZ2, HEPACAM, HERC5, HERC6, HES1, HEXD, HGD, HHATL, HINT1, HNMT, HNRNPA2B1, HNRNPDL, HOMER1, HOPX, HOXB2, HOXD8, HPSE, HSBP1, HSD17B4, HSPA8, HSPA9, HSPB1, HTRA1, HVCN1, ID2, IDS, IER5, IFI27, IFI35, IFI44, IFI44L, IFI6, IFIH1, IFIT1, IFIT2, IFIT3, IFITM1, IFITM2, IFITM3, IGF1R, IGFBP2, IGSF3, IL17RB, IL6ST, INPPL1, IP6K2, IQCK, IRF1, IRF7, IRF9, IRS2, IRX1, IRX2, ISG15, ITFG1, ITGA3, ITGA7, ITGAV, ITGB8, ITM2B, ITM2C, ITPKB, ITPR1, JADE2, JAM2, JUN, KALRN, KAT2A, KAT2B, KAT8, KCNE4, KCNF1, KCNIP1, KCNIP2, KCNJ10, KCNJ16, KCNJ5, KCNN2, KCTD6, KIAA0513, KIFC2, KLHDC4, KLHDC8A, KLHL9, KLRK1, KRT10, LAMA1, LAMA2, LAMA5, LAMB2, LAMB3, LAMP2, LAMP5, LAMTOR1, LAMTOR4, LAMTOR5, LANCL2, LAP3, LAPTM4A, LARP1, LCNL1, LCP2, LDHC, LENG8, LFNG, LGALS2, LGALS3, LGALS3BP, LGALS9, LGR4, LGR6, LIFR, LMO2, LPAR1, LPIN2, LPL, LRP1, LRP10, LRP4, LSAMP, LUC7L, LUC7L3, LZTS1, MACF1, MADD, MAF, MAGED1, MAGEF1, MAP1B, MAP1LC3B, MAP4, MAP7D2, MAPK10, MAT2A, MATCAP1, MATN2, MBOAT2, MDK, MEF2C, MEGF10, MEIS1, MERTK, MEST, METRN, METRNL, MGLL, MGP, MGST3, MIF, MIF4GD, MISP3, MLC1, MMP14, MPC1, MRC2, MREG, MRFAP1, MRNIP, MRPL40, MRPS6, MSI2, MT1F, MT1X, MT2A, MT3, MTBP, MTMR3, MTTP, MX2, MYBPH, MYO10, MYO3B, NAB2, NADK2, NBR1, NDFIP1, NDRG2, NDRG4, NDUFA1, NDUFA6, NDUFB10, NDUFB11, NDUFB2, NDUFB3, NDUFB4, NDUFB5, NDUFB6, NDUFV2, NECAB2, NHSL2, NICOL1, NIPSNAP2, NKTR, NLGN3, NLRC5, NMB, NME2, NME3, NNMT, NOS2, NOTCH2, NPDC1, NPIPB15, NPTX2, NQO1, NR1D1, NR2F1, NR2F2, NR3C1, NRBP2, NREP, NRG1, NRP2, NUDCD2, NUPR1, OAF, OAS1, OAS2, OAS3, OASL, OBSL1, OCIAD1, OGDHL, OLFML1, OSBPL3, OSBPL6, OTOR, OXCT1, P4HTM, PAGR1, PAM, PARK7, PARP10, PARP12, PARP14, PARP9, PAX6, PCDH10, PCDH7, PCDH9, PCDHB14, PCDHB15, PDCD6, PDE4B, PDE4DIP, PDIA6, PDLIM5, PDXK, PEBP1, PER3, PFKM, PGK1, PHYKPL, PI4KA, PIK3C2A, PILRB, PIN4, PIPOX, PITPNM3, PJA2, PKD1, PKIG, PKM, PLA2G5, PLAAT3, PLAAT4, PLD5, PLEKHH3, PLGRKT, PLK2, PLN, PLPPR4, PLSCR1, PLTP, PLXNA1, PLXNB2, PNKD, PNPO, PODNL1, PON2, POU3F3, PPARGC1A, PPFIBP2, PPIC, PPP1CB, PPP1R14B, PPT1, PRCP, PRDX5, PRUNE2, PSAP, PSD2, PSMB8, PSMB9, PSMC5, PSME2, PTGDS, PTGS1, PTK2B, PTMS, PTN, PTP4A3, PTPMT1, PTPN13, PTPN3, PTPRA, PTPRD, PTPRM, PTPRT, PTPRZ1, PXDN, QPRT, RAB11FIP3, RAB31, RAB34, RAB4A, RAB5A, RAB5C, RAB7A, RACK1, RAMP1, RAPGEF4, RASGRP2, RBM5, RDH5, REEP2, REEP5, RETREG2, RGCC, RGS20, RGS6, RHBDD2, RHBDL1, RHCG, RHOA, RHOC, RHOT2, RIGI, RIMKLB, RNASE1, RND1, RNF213, ROBO1, ROBO2, ROM1, RPH3A, RPL11, RPL13, RPL34, RPS27A, RPS4X, RSAD2, RUBCNL, RUFY3, RUNX1, S100A13, S100A16, S100B, SACS, SAMD14, SAP18, SAR1B, SARAF, SCAMP1, SCARA3, SCG3, SCN4B, SDHA, SEC14L1, SEC61G, SECTM1, SELENOK, SELENOP, SELENOW, SEMA5A, SEMA6A, SEMA6D, SEPTIN11, SEPTIN8, SEPTIN9, SERPING1, SESN3, SEZ6, SEZ6L2, SFXN5, SGIP1, SH2B1, SH3BGRL3, SHFL, SHISA5, SHISA6, SIAE, SIPA1L2, SIRT3, SKP1, SLC11A1, SLC12A7, SLC15A2, SLC15A3, SLC16A2, SLC16A4, SLC1A2, SLC1A3, SLC25A18, SLC25A4, SLC26A11, SLC3A2, SLC4A10, SLC4A3, SLC4A4, SLC6A1, SLC6A11, SLCO1C1, SLFN11, SLFN12, SLIT1, SLIT2, SMARCA2, SMARCD3, SMIM3, SMYD1, SNN, SNRNP70, SNTB1, SNX3, SOCS1, SOCS2, SOD1, SOD3, SON, SORL1, SOX2, SOX21, SOX9, SP100, SPAG9, SPARC, SPARCL1, SPATA20, SPATS2L, SPCS1, SPG7, SPIRE2, SPP1, SPRY1, SPRY2, SPTAN1, SQSTM1, SRI, SRPX, SRRM2, SRSF5, SSBP2, ST3GAL4, ST6GALNAC5, ST8SIA1, ST8SIA5, STAT1, STAT2, STIM2, STMN3, SUB1, SULT1A1, SYT11, TAF1C, TANC2, TAP1, TAPBPL, TBCA, TBX2, TCF25, TEX264, TFPI, THRA, TIAM1, TIAM2, TIMP1, TIMP2, TLCD1, TLE5, TMA7, TMED9, TMEM129, TMEM132A, TMEM158, TMEM175, TMEM176A, TMEM176B, TMEM219, TMEM259, TMEM59, TMEM80, TMEM94, TMEM9B, TMSB4X, TMT1B, TNC, TNFRSF12A, TNFRSF14, TNFRSF25, TNFRSF4, TOLLIP, TOMM7, TPCN1, TPI1, TPP1, TPPP3, TRIB2, TRIL, TRIM22, TRIM4, TRIM47, TRIM56, TRIM69, TSC22D1, TSC22D4, TSPAN3, TSPAN7, TTC14, TTC32, TTC9B, TTYH1, TTYH3, TUBB2A, TUBB2B, TUBGCP6, TXNDC15, TXNIP, UAP1L1, UBA1, UBA7, UBB, UBC, UBE2L6, UCN, UPK3BL1, UQCR10, UQCRH, UQCRQ, USP18, VAMP2, VAMP5, VEGFB, VGLL4, VIM, VMA21, VOPP1, VPS9D1, WASHC3, WBP2, WDR6, WIPF3, WNT3, WSB1, XAF1, YPEL3, ZBED11, ZBTB47, ZFYVE21, ZIC1, ZNF404, ZNF521, ZNF83, ZNF862, ZSCAN1

Column: 13059_2024_3407_MOESM1_ESM.xlsx-Table_S2c-Unnamed_10
Genes (970): AASS, ABCA8, ABLIM1, ACAA1, ACADVL, ACAP3, ACHE, ACKR1, ACP2, ACSBG1, ACSL6, ACTB, ACTG1, ACTN2, ACTN4, ACYP2, ADAMTS19, ADGRB2, ADGRE5, ADGRG1, AEBP1, AFAP1L1, AGT, AHDC1, AHNAK, AKAP19, AKR1A1, AKT2, ALDH3A2, ALDH6A1, ALDH7A1, ALDOC, ALKBH6, ALKBH7, ANK2, ANKFY1, ANKRD10, ANKRD9, ANKZF1, ANOS1, ANTXR1, ANXA5, APBB3, APC2, APOE, APP, ARAP3, ARGLU1, ARHGAP1, ARHGAP21, ARHGAP33, ARHGEF2, ARHGEF28, ARHGEF3, ARHGEF40, ARHGEF7, ARL3, ARL4C, ARMCX3, ARRDC2, ARSA, ASCL1, ASIC1, ASIC3, ASIC4, ATP1A2, ATP1B2, ATP2B4, ATP5F1A, ATP5F1B, ATP5F1D, ATP6V1F, ATP6V1G2, B3GLCT, BATF3, BAZ2B, BCAN, BCL6, BCL9L, BEST3, BICD1, BLOC1S1, BLVRB, BMAL1, BRD8, BRINP3, BTBD17, BTBD3, BTG1, BTG2, BTG3, C11orf96, C19orf53, C1QL1, C1QTNF3, C1R, C2orf72, C3, CACNA1A, CADM3, CALCOCO1, CALM1, CALM3, CAMK2D, CAMK2N1, CANX, CAPN2, CAPNS1, CARD19, CARD6, CARD8, CASP9, CBR1, CC2D1A, CCDC136, CCDC8, CCER2, CCN2, CCND2, CCNL2, CD151, CD44, CD59, CD63, CD81, CD82, CD9, CD99, CDC16, CDC25B, CDC34, CDC42BPA, CDH13, CDH15, CDH20, CDH24, CDHR1, CDK2AP1, CDK5RAP3, CDKN2C, CEBPD, CELSR2, CEND1, CEP192, CERKL, CFH, CHD3, CHMP4A, CHRNB1, CIC, CIPC, CIRBP, CKB, CLASRP, CLIC1, CLIC4, CLIP2, CLIP3, CLK1, CLSTN1, CLSTN2, CLTB, CLTC, CLU, CMTM3, CNDP2, CNGA3, CNN3, CNOT12, CNTN1, CNTNAP1, COL16A1, COL5A1, COL5A2, COL5A3, COL6A1, COL6A2, COL8A1, COLGALT2, COPA, COQ8B, COX20, COX5B, COX6B1, COX7C, CPNE8, CPSF7, CPT1C, CREB5, CRTAP, CRYAB, CRYL1, CS, CSAD, CSNK1A1, CSPG5, CST3, CTNNA1, CTNND1, CTNND2, CTSD, CUBN, CUL9, CXCL12, CXXC5, CYB5R1, CYBRD1, CYP27A1, CYP4F12, DACT3, DAG1, DBI, DCLK1, DCLK2, DDAH2, DDIT4, DDR1, DDX17, DDX5, DENND2A, DIO2, DIPK1C, DIRAS2, DLL3, DMAP1, DMPK, DMRTA2, DMTF1, DNAJB2, DNAJC15, DOK5, DPF1, DPP6, DPP7, DPYSL3, DTNA, DUSP10, DUSP8, DYNC1H1, DYNC1LI2, ECE1, ECH1, ECM1, EEA1, EEF1A1, EEF2, EFHD1, EFS, EGFR, EGLN2, EGR2, EHD2, EIF1, EIF3G, EIF3K, EIF4EBP3, ELL2, EMID1, EMILIN3, EMP1, EMP3, ENO1, EPAS1, EPHA3, EPM2AIP1, ERCC1, ERCC2, ERF, ERFE, ETV1, EXOC3, F3, FABP3, FAM181A, FAM181B, FAM193B, FAM241B, FAM53C, FAXDC2, FBLN1, FBLN5, FBXL17, FCGRT, FERMT2, FGF1, FGFBP3, FGFR2, FGFR3, FHL1, FHL3, FILIP1L, FLNA, FLNC, FMNL2, FN1, FOXN3, FREM1, FTH1, FTL, FUS, FXYD1, FXYD7, GABARAP, GABARAPL2, GABBR1, GADD45G, GADD45GIP1, GALNT10, GALR1, GAPDH, GARRE1, GAS2L1, GAS6, GAS7, GBP3, GDF15, GDI1, GDPD2, GFAP, GFPT2, GJA1, GLG1, GLIPR2, GNAI2, GNAS, GNG12, GNG5, GOLGA7B, GOLIM4, GPC1, GPI, GPM6A, GPM6B, GPR137B, GPR137C, GPR162, GPR37L1, GPRC5C, GPS2, GRAMD1A, GRAMD2B, GRIK5, GSDME, GSTK1, H3-3A, HABP4, HAUS5, HDAC3, HDAC6, HEPACAM, HES1, HES4, HES5, HES6, HEXB, HEXIM1, HIF3A, HIGD2A, HMG20B, HNRNPA1, HNRNPA2B1, HNRNPC, HNRNPK, HNRNPU, HOOK2, HOPX, HOXD10, HS2ST1, HS3ST1, HSD17B4, HSPA2, HSPA9, HSPB6, HTRA1, ID1, IER3, IER5L, IFITM10, IFITM3, IGFLR1, IGSF21, IGSF8, IL17D, IL33, ILDR2, ILK, INKA2, INPPL1, IP6K2, IP6K3, IQCN, IQGAP2, IRAK2, IRF9, ITGA7, ITGAV, ITPKB, JAG1, JUN, JUND, KANK2, KAT2A, KATNAL2, KCNH8, KCNJ10, KCNK6, KCNT2, KCTD12, KHNYN, KIF1B, KIRREL3, KLC1, KLHL29, KMT2B, KRT5, LAMA5, LAMB2, LAMP1, LAMP2, LARS1, LDHB, LENG8, LFNG, LGALS1, LGALS3, LGI4, LIN37, LINGO3, LMAN2, LMNA, LMO2, LMO4, LNPEP, LONP1, LOX, LPAR1, LRCH4, LRIG1, LRP1, LRP10, LRRN4CL, LRSAM1, LSM14A, LSP1, LTBP3, LTBP4, LUC7L, LUC7L2, LUC7L3, LUZP2, LYST, LZTS2, LZTS3, MAGED2, MAGEH1, MAN2A1, MAN2C1, MAP1A, MAP1B, MAP2K2, MAP3K12, MAP3K7CL, MAP4, MAP7D1, MAPK8IP1, MAPT, MARCHF6, MARCKS, MASP1, MAST2, MATN2, MCAM, MCC, MCF2L, MDFIC, MEOX2, MEST, METRN, METTL3, MFAP4, MFGE8, MFNG, MGAT1, MIDN, MIF, MLC1, MLF2, MMP28, MOB3A, MOV10, MPDZ, MPPE1, MRPS21, MSN, MSTN, MT2A, MT3, MTCL2, MTMR11, MTR, MUC1, MVP, MXI1, MYH7, MYL6, MYO10, MYO15B, NAGK, NAIP, NASP, NBPF26, NCAM1, NCAN, NCOR2, NCSTN, NDFIP1, NDRG2, NDUFA11, NDUFA13, NDUFA3, NDUFB1, NDUFB2, NDUFB7, NDUFS4, NDUFS7, NDUFV1, NEDD8, NEFH, NELL2, NES, NEURL1B, NEUROD1, NFATC4, NFIA, NFIB, NFKBIA, NHERF1, NIBAN1, NKTR, NLRP1, NME3, NMRAL1, NNT, NOTCH1, NOTCH2, NOVA1, NOVA2, NPAS3, NPDC1, NPPA, NR2F1, NR3C1, NRDC, NREP, NRP2, NT5C, NTRK2, NUCB1, NUMBL, NUPR1, OAT, OAZ1, OFD1, OGA, OGT, OLFM2, OLFML2A, OLIG1, OSBPL6, OSGEP, OVGP1, P2RX7, P2RY1, P2RY11, P4HA2, PABPN1, PALLD, PAM, PAQR6, PARK7, PAX2, PBXIP1, PCDH18, PCDH19, PCDHB16, PCDHB2, PCDHB6, PCF11, PCGF5, PCGF6, PEA15, PET100, PFDN5, PFKFB3, PGPEP1, PHF1, PHF19, PHLPP1, PHPT1, PHYHIPL, PHYKPL, PI4KB, PIAS3, PIK3R1, PIRT, PITHD1, PITPNC1, PJA2, PKD1, PLA2G4C, PLAC9, PLAU, PLCE1, PLCG1, PLD3, PLEKHG2, PLTP, PLXDC1, PLXNB1, PMP22, PNMA8C, PNPLA6, POGZ, POLR2I, POLR2L, PPIC, PPP1R12C, PPP1R13L, PPP1R14A, PPP1R3C, PPP1R3E, PPP2R5B, PPP5C, PRCP, PRDX1, PRELID3A, PREX1, PRICKLE2, PRKAA1, PRKACB, PRKCA, PRKD1, PRKD2, PRMT8, PRUNE2, PSAP, PSD2, PSENEN, PSIP1, PSMC4, PSMD8, PSME1, PSMG2, PTGFRN, PTMS, PTN, PTPRZ1, PTTG1IP, PWWP3A, PXYLP1, PYGB, QKI, QNG1, QTRT1, RAB13, RAB2B, RAB34, RAB3IP, RAB4B, RABGEF1, RACK1, RAMP1, RASA1, RASL10A, RASSF2, RASSF4, RBM39, RBM42, RBM5, RBMS2, RBP1, RBP4, REEP2, RET, REX1BD, RFTN1, RFX4, RGCC, RGL1, RGL3, RGS11, RGS12, RHBDF1, RHOC, RHOU, RILPL1, RIMKLB, RNASEK, RNF135, RNF157, ROBO1, ROBO2, ROBO3, RORA, RPL10, RPL11, RPL13A, RPL17, RPL18, RPL26, RPL28, RPL35, RPL36, RPL37, RPL37A, RPL41, RPL5, RPS15, RPS16, RPS23, RPS26, RPS27, RPS27A, RPS3A, RPS5, RPS6, RPS8, RRAD, RRAGA, RSRP1, RTL8C, S100A10, S100A11, S100A16, S100A6, SALL2, SAMD8, SAMD9L, SCARA3, SCD5, SCG2, SCG3, SCN1B, SDC3, SDHAF1, SDK2, SEH1L, SELENOV, SEMA3B, SEPTIN2, SEPTIN8, SERPINA3, SERPINE1, SERPINE2, SERPINF1, SERTAD1, SERTAD3, SEZ6L, SEZ6L2, SFRP4, SH3GL2, SH3GLB1, SH3PXD2A, SH3PXD2B, SHC2, SHROOM1, SIAE, SIN3B, SIPA1L3, SKP1, SLC1A3, SLC20A2, SLC22A17, SLC24A3, SLC24A4, SLC27A1, SLC43A3, SLC44A2, SLC4A2, SLC6A9, SLITRK2, SMARCD3, SMG9, SMIM29, SNAPC3, SNCAIP, SNRNP70, SNX21, SORBS1, SORL1, SORT1, SOX15, SOX2, SOX21, SOX9, SPAG9, SPARC, SPARCL1, SPECC1, SPEG, SPIRE1, SPON1, SPPL2B, SPTBN4, SQSTM1, SRA1, SREK1, SRI, SRPX, SRRM2, SRSF5, STAC, STK17A, STK32A, STMN4, STON2, STX12, SUB1, SUGP2, SUPT5H, SYMPK, SYNE3, SYT11, SYT16, SYT17, TAGLN2, TAOK3, TBCB, TCEAL7, TCF3, TCF4, TCF7L1, TGFB3, TGIF1, THAP8, THBS2, THBS3, THBS4, THRA, TIMM44, TIMP1, TLE2, TLE5, TLK1, TMBIM6, TMED1, TMED10, TMEM132A, TMEM147, TMEM178A, TMEM205, TMEM255A, TMEM259, TMEM35A, TMEM59L, TMEM71, TMEM80, TMPRSS9, TMSB4X, TMTC2, TMX3, TNC, TNFRSF12A, TNFRSF1A, TNK2, TNKS2, TNRC6A, TNS1, TNS2, TNXB, TOB2, TOGARAM2, TP53I3, TP53INP2, TPI1, TRIM22, TRIM36, TRIM47, TRIM9, TRIP10, TRIP6, TRO, TRPV1, TSC22D4, TSHZ3, TSPAN3, TSPAN7, TTC1, TTC39B, TTC7B, TTLL3, TTLL7, TTYH1, TUBA1A, TUBA1B, TUBB, TUBB2A, TUBB2B, TUBB6, TUBG2, TXNDC15, TXNIP, TXNL1, TYK2, U2AF1L4, UBA1, UBA52, UBC, UBE2H, UBL5, UPF3A, UPK3BL1, UQCR11, UQCRQ, USF2, USP11, USP6NL, VAMP3, VAT1, VCAN, VGLL4, VIM, VIPR2, VWCE, WASF2, WASF3, WASHC1, WDR13, WDR6, WDR83OS, WDR91, WIPF2, WLS, WTIP, XAF1, XKR8, YAP1, YIF1B, YJU2B, YWHAE, ZBED3, ZBTB4, ZDHHC21, ZDHHC23, ZEB1, ZFAND2B, ZFP14, ZFP36, ZFP36L1, ZNF146, ZNF177, ZNF181, ZNF22, ZNF260, ZNF30, ZNF302, ZNF334, ZNF337, ZNF358, ZNF496, ZNF529, ZNF558, ZNF585B, ZNF692, ZNF711, ZNF775, ZNF783, ZNF790, ZSCAN18, ZYX

Column: 13059_2024_3407_MOESM1_ESM.xlsx-Table_S2c-Unnamed_11
Genes (967): AASDHPPT, ABCA2, ABCG1, ABHD17A, ACER3, ACIN1, ACLY, ACTG1, ACTL6A, ADAM23, ADAMTS4, ADGRL2, ADI1, ADSS1, AFAP1L2, AFMID, AGFG1, AGPAT1, AGPS, AIP, AKIRIN2, AKT1, ALG6, ALKBH7, ALYREF, AMD1, AMOTL2, ANAPC11, ANAPC13, ANKRD50, ANLN, ANP32B, AOPEP, AP1M1, APEX1, APLP1, APOD, APRT, ARF1, ARF4, ARHGAP31, ARHGAP35, ARHGAP42, ARHGAP5, ARHGEF16, ARHGEF7, ARID1A, ARL4A, ARPC2, ARPC5, ARRDC3, ATAT1, ATCAY, ATG2B, ATG4C, ATL1, ATP10B, ATP1B3, ATP5F1E, ATP5IF1, ATP5MC2, ATP5MC3, ATP5MJ, ATP5PD, ATP5PF, ATP6V0C, ATP6V0D1, ATP6V0E2, ATRAID, ATXN10, AZGP1, BABAM1, BACC1, BACE1, BAG1, BBLN, BCAS1, BCHE, BEST1, BEX1, BEX2, BEX4, BEX5, BFAR, BICDL1, BMP8A, BMPER, BOLA2, BOP1, BPHL, BRK1, BSG, BTF3, BTF3L4, BZW2, C11orf24, C11orf96, C12orf57, C19orf53, C5orf15, C8orf82, CA10, CABIN1, CADM1, CALM1, CALM2, CAMSAP2, CAMSAP3, CAPRIN1, CARNS1, CCDC112, CCDC50, CCN3, CCNB1IP1, CCND3, CCNE2, CCNG2, CCNI, CCR7, CCT4, CCT5, CCT7, CCZ1, CD200, CD22, CD24, CDC42BPB, CDC5L, CDH13, CDK18, CDK19, CDKN1A, CELSR3, CENPU, CENPVL3, CEP97, CERCAM, CERS2, CERS4, CFAP20, CFL1, CHD4, CHERP, CHMP1B, CIAO2A, CILK1, CINP, CIRBP, CKAP2, CKAP4, CKS2, CLDN11, CLPP, CLTA, CMC1, CMC2, CMTM5, CMTM6, CMTM7, CNDP2, CNIH1, CNN2, CNP, CNPY2, CNTN2, COA4, COL9A2, COMMD6, COPE, COPS2, CORO2A, CORO7, COTL1, COX14, COX16, COX5B, COX7A2, COX8A, CPAP, CPM, CRIPT, CRMP1, CSDE1, CSNK1G2, CSTB, CTBP2, CTNNB1, CTR9, CTSC, CXXC4, CYB5B, CYB5R3, CYCS, CYFIP2, CYRIB, CYTL1, DBNDD2, DCT, DCTN1, DCX, DDA1, DDB1, DDX1, DDX24, DDX49, DEF8, DGKG, DGUOK, DHCR24, DHCR7, DHX36, DIAPH1, DIRAS1, DIXDC1, DLX5, DNAJA1, DNAJB1, DNAJB11, DNMT1, DOCK10, DOCK6, DPYSL2, DSTN, DTD1, DUSP26, DYNC1I2, DYNLL1, DYNLL2, E2F3, EBP, EBPL, EDC4, EEF1A1, EEF1B2, EEF1D, EEF1G, EEF2, EEIG1, EHMT2, EIF1B, EIF2A, EIF3D, EIF3E, EIF3F, EIF3G, EIF3H, EIF3I, EIF3M, EIF4A1, EIF4A2, EIF4A3, EIF4B, EIF4G1, EIF4G2, EIF5, ELAVL1, ELOF1, ELOVL5, EMC6, EMILIN2, EPB41L2, EPHA3, EPS8L1, ERBB3, ERG28, ERH, ETV5, EXOSC4, EXOSC7, F5, FA2H, FABP7, FAM107B, FAM110C, FAM117B, FAM131C, FAM177A1, FAM229B, FAM32A, FAM78B, FAM89B, FAR1, FASN, FAU, FBXO5, FBXO7, FBXO9, FDFT1, FDPS, FERMT1, FEZ1, FHDC1, FIBIN, FKBP1B, FNTA, FOXN2, FRMD4B, FRMD5, FRZB, FSCN1, FSD1, FTL, FUT8, FXR1, FXYD6, FYN, G2E3, G3BP2, GABARAP, GADD45GIP1, GAL3ST1, GAMT, GIPC1, GK5, GLI3, GLO1, GLRA3, GLRX5, GLT8D2, GNB4, GNG10, GNG2, GNG7, GPC3, GPC4, GPD1, GPM6B, GPR155, GPR17, GPR37, GPX4, GRB14, GRIK2, GSKIP, GSTA4, GSTZ1, GSX1, GTF2A1, GTF3C6, H1-10, H2AC25, H2AC6, H2AX, H3-3A, HACL2, HAS2, HAUS1, HDAC2, HDDC2, HDGFL2, HDHD5, HDLBP, HEATR5A, HIKESHI, HIPK2, HLTF, HMG20B, HMGA1, HMGB1, HMGB2, HMGCR, HMGCS1, HNRNPA0, HNRNPA1, HNRNPA1L3, HNRNPA3, HNRNPC, HNRNPD, HOOK3, HOXA13, HSD17B10, HSD17B12, HSP90AA1, HSP90AB1, HSPA8, IBTK, IDI1, IER3IP1, IFI27L2, IGBP1, IGSF11, IL1RAP, IMPDH2, INF2, IPO7, ITGAE, ITM2A, ITPK1, ITPRID2, JAZF1, JKAMP, JPT1, JPT2, JUP, KANK1, KANK3, KARS1, KCNQ2, KCNS3, KDM1A, KEAP1, KHDRBS3, KIF13A, KIF5C, KIZ, KLC1, KLF13, KLHDC3, KLK6, KPNA2, L1CAM, LAMA4, LAPTM4B, LBH, LDHA, LGALS3BP, LGI3, LGMN, LIMA1, LIMS2, LIN7C, LMTK1, LRRC26, LSAMP, LSM4, LSM5, LSM7, LYSET, LZTS2, MAG, MAML2, MAP2, MAP3K11, MAP4K4, MAP4K5, MAPK1IP1L, MARCKS, MARCKSL1, MBP, MDFI, MED16, MEX3D, MFF, MFSD6, MICOS13, MIDN, MIEN1, MINDY3, MITF, MKRN1, MMP15, MMP17, MMP2, MMP24OS, MOB3B, MOG, MORF4L1, MPDU1, MPV17L2, MPZL1, MRPL14, MRPL3, MRPL41, MRPL45, MRPL47, MRPL54, MRPS18A, MRPS24, MRPS34, MVB12B, MYC, MYL12B, MYL6, MYO5A, MYO5B, MYO9B, MYRF, MYRIP, NACA, NAP1L3, NAPRT, NBDY, NBEAL1, NCKAP1, NCKAP5, NCLN, NDUFA11, NDUFA13, NDUFA7, NDUFB4, NDUFB5, NDUFB7, NDUFS5, NDUFS7, NEUROD6, NFE2L2, NGFR, NID2, NIPSNAP1, NKX2-2, NME1, NME2, NONO, NOP10, NOP58, NPAS1, NPM1, NUTF2, NXPE3, OAZ1, OLIG2, OSBP2, OSBPL5, OST4, P2RX7, PABPC1, PACC1, PAPOLA, PAPSS1, PAQR4, PCBP1, PCBP4, PCLAF, PCMT1, PCNA, PDCD5, PDE3B, PDE4B, PDE8A, PDIA6, PDPN, PDXDC1, PDZRN3, PELI1, PET100, PEX5L, PFDN4, PFDN5, PFN1, PGM1, PGM3, PGRMC1, PHACTR3, PIGP, PIK3R2, PIN1, PKP4, PLAAT1, PLAT, PLCB1, PLD1, PLEKHA1, PLEKHB2, PLLP, PLOD3, PLP1, PLPP2, PLPPR1, PLPPR3, PMP2, PNMA1, PODXL2, POLB, POLR1D, POLR2E, POLR2F, POLR2H, POSTN, POU3F2, PPFIBP1, PPIA, PPIB, PPP1CA, PPP1R14A, PPP1R16B, PPP1R18, PPP2R2A, PPT2, PRICKLE1, PRKACA, PROSER1, PRPSAP2, PRRC2A, PSEN1, PSMA6, PSMB3, PSMC6, PSMD14, PSMD7, PTK2, PTMA, PTPN14, PTPRJ, PTPRZ1, PTRHD1, PTS, PUF60, QDPR, QKI, RAB10, RAB11B, RAB32, RAB33A, RAB8A, RAC1, RACK1, RAD23A, RAF1, RALGDS, RAN, RAP2A, RAPGEF1, RARA, RASGEF1B, RASGRF1, RBM38, RBM4, RBX1, RCC2, RCOR2, REV3L, RGMB, RHOA, RHOB, RIPPLY2, RNASEK, RND2, RND3, RNF144A, RNF145, RNF175, RNF181, RNF44, RNF5, RNPEP, RPAIN, RPF1, RPL10, RPL10A, RPL12, RPL13, RPL13A, RPL14, RPL15, RPL17, RPL18, RPL18A, RPL19, RPL21, RPL22L1, RPL23, RPL23A, RPL24, RPL26, RPL27, RPL27A, RPL28, RPL29, RPL3, RPL30, RPL31, RPL32, RPL34, RPL35, RPL35A, RPL36, RPL36A, RPL36AL, RPL37, RPL37A, RPL38, RPL39, RPL4, RPL41, RPL5, RPL6, RPL7, RPL7A, RPL7L1, RPL8, RPL9, RPLP0, RPLP1, RPLP2, RPN1, RPP21, RPS10, RPS11, RPS12, RPS13, RPS14, RPS15, RPS15A, RPS16, RPS17, RPS18, RPS19, RPS2, RPS20, RPS21, RPS23, RPS24, RPS25, RPS26, RPS27, RPS27A, RPS27L, RPS28, RPS29, RPS3, RPS3A, RPS4X, RPS5, RPS6, RPS6KL1, RPS7, RPS8, RPS9, RPSA, RRM1, RTCB, RTL8A, RTL8B, RTL8C, RTN4, RTRAF, RUNDC3A, RWDD1, RYK, S100A1, S100A4, S100B, SAP30, SARNP, SART1, SAT1, SCARB2, SCD5, SCRG1, SCRIB, SCYL1, SDHC, SEC14L5, SEC61B, SELENOH, SELENOT, SEM1, SEMA3E, SEMA4C, SEMA4D, SEPTIN10, SEPTIN7, SERF2, SERINC1, SERINC2, SETD9, SEZ6L2, SF3B2, SF3B6, SGK1, SGTA, SH3BGRL, SHANK3, SHISA5, SHROOM4, SIRT2, SIVA1, SLA, SLAIN1, SLC22A17, SLC24A2, SLC25A11, SLC25A23, SLC25A5, SLC27A4, SLC2A13, SLC2A6, SLC35F1, SLC39A3, SLC39A6, SLC44A1, SLC7A14, SLIRP, SMAD2, SMAP1, SMAP2, SMARCA4, SMARCD1, SMARCE1, SMIM26, SMIM7, SNAP91, SNRPB, SNRPB2, SNRPC, SNRPD2, SNRPE, SNTB2, SNX1, SNX18, SNX22, SNX30, SNX4, SOX10, SOX11, SOX4, SOX6, SPATA13, SPIN4, SPMIP4, SPNS2, SPSB1, SPTLC2, SRCAP, SRCIN1, SREBF2, SRP14, SRPRB, SRSF2, SRSF3, SRSF7, SRSF9, SS18L2, SSH2, SSR4, ST3GAL5, STARD3NL, STIMATE, STK10, STMN1, STMN2, STRADB, STRN, STX10, SUMO2, SUPT4H1, SVBP, SYNE1, TACC3, TAF10, TALDO1, TANC1, TCEAL4, TCEAL5, TCF12, TCF7L2, TECPR2, TECR, TEN1, TF, TFEB, TGFBR1, THOC6, THY1, TIGAR, TIMM10, TIMM8B, TIMMDC1, TIMP2, TIMP4, TJAP1, TLE4, TLE5, TM7SF2, TM7SF3, TMA7, TMED3, TMEFF1, TMEFF2, TMEM106B, TMEM128, TMEM151A, TMEM163, TMEM167A, TMEM256, TMEM258, TMEM43, TMEM50A, TMEM59, TMOD1, TMSB10, TMSB15A, TMTC1, TMTC4, TNFAIP6, TNFRSF10B, TNFRSF21, TNFSF13B, TNIK, TNR, TNS3, TOMM20, TOMM6, TOP2B, TP53RK, TPM4, TPRN, TPT1, TRA2B, TRAF3IP2, TRAF4, TRAK2, TRAPPC5, TRIM16, TRIM2, TRIP11, TRIP12, TRPM3, TRUB2, TSC22D3, TSC22D4, TSG101, TSPO, TSPYL1, TUBA1A, TUBB, TUBB3, TUBB4A, TXN, TXNDC5, TYMS, UBA52, UBALD2, UBE2C, UBE2I, UBL3, UBL5, UCHL1, UGT8, UHRF1, UQCRB, UQCRFS1, UQCRH, URI1, URM1, UST, UXT, VARS1, VAT1, VCAN, VDAC1, VGF, VKORC1, VPS28, VSTM2A, VSTM2B, VTI1B, WASF1, WDR83OS, WIPF1, WNT5A, WWC2, XK, XRCC5, XRN2, XYLT1, YBX1, YWHAB, ZDHHC13, ZEB2, ZFR2, ZMAT3, ZNF365, ZNF488, ZNF516, ZNF536, ZNHIT3
